Paper: PMC4999847
Source: Rummagene, which extracts columns of genes from supplementary tables. Genes are given as human symbols even where the study used another organism, and not in the table's order.

Column: toxins-08-00231.nxml--Parameters
Genes (6): IL10, SOCS1, IL6, CD8A, CD4, IL17A
